Paper: PMC5053867
Source: Rummagene, which extracts columns of genes from supplementary tables. Genes are given as human symbols even where the study used another organism, and not in the table's order.

Column: v1.xml-Table_1-Mutation
Genes (7): RPGR, RPGRIP1, EYS, PRPF31, RHO, CRB1, USH2A
